Paper: PMC8391551
Gene lists read by software from the paper's tables and supplementary files (Rummagene). Names were converted to human gene symbols, whatever the organism studied; row order is not kept.

Column: biomolecules-11-01242.nxml--DEC
Caption: interaction networks (Figure 3), in which multiple interactive relationships were formed among the DECs. **Table 2**  Summary of the top 10 key differentially expressed cytokines (DECs) based on protein-protein interaction analysisIL6TNF-αCCL5CXCL9IL17ACXCL1CXCL5CCL3CSF3VEGFA
Genes (9): CCL3, CCL5, CSF3, CXCL1, CXCL5, CXCL9, IL17A, IL6, VEGFA
